Paper: PMC7849413 (part 5 of 5)
Source: Rummagene, which extracts columns of genes from supplementary tables. Genes are given as human symbols even where the study used another organism, and not in the table's order.

Column: supp_gr.268516.120_Supplemental_Table_S7.xlsx-20201019_table_s05_txt-Unnamed_3
Caption: Supplemental Material
Genes (2399): FCHO2, CA11, FUNDC2, TRPM4, FOXP3, TMEM232, TYRP1, RPGRIP1, CSGALNACT1, LIPG, MINAR2, MLLT3, TOPORS, RIC1, SEPTIN6, PLCL2, TAF1, MRPS30, FOXB2, CCDC47, GTF2H2, CSRNP1, NPY, CORO1A, RPRML, H2AP, TAFAZZIN, TANC2, LPAR4, MSL3, EMP3, FHL1, POLK, CNTNAP4, KIAA1143, RBM41, SNX24, RENBP, BMP15, ZNF853, RABEP2, OBSCN, ACTR3B, HOXB9, SNX11, NAA35, TBKBP1, GZMK, NNT, HYCC1, PTH2, SPIN2A, NFIB, FANCB, COX7B, NKIRAS2, KLHL4, DGKB, TSPAN13, PLP1, PGRMC1, PDE4D, ARHGAP4, VPS13A, SPHK2, TIMM17B, CORO2A, SYP, SPMAP1, PAQR4, ACKR2, DDX42, TMPRSS11F, REPS2, CETN3, ZNF462, TDRD7, CDK12, STEAP1, FGD1, ATP1B4, HHATL, TBC1D17, WNT3A, LRRC46, GJD4, C1QL1, OSTF1, CHRNB3, NR1H2, RIPPLY1, L1CAM, ESM1, TRPM6, LRRC4B, FBP1, SMN2, DIMT1, BMI1, RPS6, TBL1X, UXT, ROR2, ASPHD1, ARL14EPL, NOM1, TPSG1, AREG, ERCC8, FAM117A, SHISA7, CLEC3B, LHFPL2, TPPP, RRAS, PHAX, CARTPT, SLC39A2, XCR1, ARSK, DAB2, FRMD7, CDK14, SLC6A20, ODAD4, PTCD3, P2RY8, PYDC1, PCED1A, HOXA5, SH2D4A, TLCD3B, DENND4C, AGXT2, EREG, HOXB8, ARK2C, EZHIP, ARHGAP12, FAM221A, NR2F1, GJB1, NEBL, CKMT2, VIPR2, ADGRG2, SLC30A5, ANKIB1, SMARCD2, UGT2A1, DRP2, APC, IRS4, GORASP1, VMA21, PNCK, ADARB2, SLC44A1, ZNF532, MAOB, VPS50, WDR70, TMEM101, TJP2, ATP5MC1, ARL4A, CDCP1, BLVRA, HSD17B3, GJC1, ACAA1, SMYD5, MAGEB18, CHMP2A, DNAAF19, SLC9A3, DCAF12, COMMD10, KIF27, OTUD5, ZNF444, METTL2A, CNTD1, SLC1A3, PABIR2, EPGN, PSD3, DLEC1, PARD3, EGFLAM, ARHGAP23, TSC22D3, CARNMT1, CXorf58, NIPSNAP3B, PRKX, STAM, GLIPR2, FTSJ3, ZNF804B, TARM1, METTL16, TBC1D5, VPS16, AUH, SUN3, MAPK3, PASD1, CLIC2, SPACA4, HOXB13, AQP3, CWC27, FYB1, ACTL7A, SKP2, CXXC1, ISOC2, SMC2, MAPT, DEPDC1B, NAPSA, MTMR8, AOAH, RPSA, SKIC3, CALCR, SYK, FANCG, GASK1A, HEPACAM2, TEK, PPP1R12C, FZD1, ARB2A, CWC25, ITGA2, PLXNA3, C7orf57, ERCC6L, IDNK, PRRG1, SMARCA1, PIR, NDRG2, GFM2, HAUS1, FAM50A, HNRNPH2, POLA1, ZMYM3, APBB1IP, PLGRKT, MVP, BRWD3, RP2, PLAA, NSDHL, PDIA4, AMMECR1, EIF3C, QNG1, TMEM8B, ZSWIM9, EGFL6, SUPT20HL2, SPAG8, PGM5, LANCL2, TMEM161B, CD99L2, ZCCHC9, PCSK1, ADAMTS12, TCAP, HIRIP3, DDX3X, SLC10A3, PDZD2, UBE2E1, SKAP1, FIZ1, NHS, RPL27, RAPGEF5, FBXO4, C9orf152, ST8SIA4, TMEM31, PCGF2, NR0B1, ACOT9, MATCAP2, GTPBP6, CCDC160, TMEM143, RHOBTB3, DMRT1, PTCD2, TMPRSS11D, ANKDD1B, VKORC1, CAMP, CXCL8, ATP5ME, PSMC5, STAG2, FEM1C, APOO, RAMP2, TSKS, SAXO1, STOML2, ASB9, NAT8, MAZ, PRKCG, PYY, ARHGAP21, RBBP7, CLCN5, ALDOA, SLC25A40, RIGI, EFHB, DHX29, MSRB2, MID1IP1, SGCA, NALF2, S100Z, HDAC8, CXCR3, UBQLN1, UTP15, HDX, LOX, GLRX, IGFBP1, PCSK5, LIN7B, ADAM22, GSDME, TPM2, MYH14, YIPF6, NEXMIF, POU3F4, CYP51A1, FAM169A, ELAC1, CLDN2, EDIL3, ARK2N, FMR1NB, CREM, RUVBL2, ARHGAP27, PSIP1, RNF113A, KRAS, NEUROD2, SLC4A1, ARPP21, RSU1, MPP2, FAM174A, SRCAP, MPLKIP, PSME3, CA5B, ZNF652, OTUD1, EPOP, STK17A, DPP6, SLC22A14, SFRP4, POMK, PGAP3, SNX10, LSM12, DOC2A, ADCY1, VPS41, ZBTB45, ADAMTSL1, STARD6, ALDOB, TAF9B, KCNN2, KIAA0825, ZBTB35, COLQ, ABHD17B, PTPRN2, TMEM106A, TOPBP1, JAZF1, NAA10, G6PD, MEGF10, PKMYT1, CUL4B, KGD4, ARHGAP6, GPR173, GARIN6, TBC1D2, TAB3, TCAIM, KANK1, CD8A, RUSF1, IGFBP3, BECN1, PDE6B, MSL1, HOXB5, SCRN1, KCNJ14, DMRT2, TMEM164, MBD1, PABPC1L2A, MED14, HOXA10, PLS3, COL1A1, TMEM98, TOMM5, FRMPD1, OXCT1, PSMD3, MTMR1, GRIN2D, LRRFIP2, SULT2B1, VSIG1, GHRHR, SH3GL2, FABP1, C1QL3, ZSWIM6, GPR82, HDAC5, ISOC1, RLIM, RPS6KA6, SETBP1, PRLR, RHEB, TRIM23, VWC2, PALM2AKAP2, DNAJC21, PARM1, GARIN4, WNT9A, PTF1A, SPINK4, MAGEB5, FTSJ1, NUPR1, ZBTB47, AGGF1, VIPR1, SUSD5, TXNDC2, SMAD4, BRCC3, NADK2, MAGEB1, PDK4, UNC13B, CPLANE1, MBNL3, ITGB1BP2, MMP25, MTM1, GNG10, RPA3, NRK, SETD2, PRR15, TGFB1I1, NFATC2IP, VILL, KCNH4, ODAD2, PRRT2, CCRL2, SYNGR4, LPCAT4, CDC42EP5, CDCA7L, MRPL17, DDX4, COL6A5, IMMT, SIGMAR1, FST, NUP42, LENG8, SEMA4D, COX7C, KCNE5, SLC25A13, LARS2, PTCHD1, ATOSB, MRPL55, RETREG3, GCNT1, PRR12, PDSS1, EZH2, SPOP, ITGB3, DMBT1, HDAC9, CPNE4, NPEPPS, PTAR1, ARR3, RMND5A, PNKP, CAST, TMC1, SEC22C, GPR179, FKBP9, WIPF2, GPNMB, TEX11, RAX, DLX5, GTPBP10, PSMA2, AVPR2, STK26, IDI1, GCNT4, VLDLR, EXOSC7, DYNAP, CXCR6, AMACR, MID2, TOP2A, SGF29, CAMK4, INTS10, ABCD1, AMER1, ATP2C1, NDUFAF2, PLEKHM1, NR1D2, UMAD1, KLHL13, MRPL3, PPP1R1B, UBTF, RAD23B, C18orf32, RNF20, AVL9, CHRDL1, TBC1D10B, MTHFD2L, TCF4, CTDSPL, ZNF282, SH2B1, MRPL45, ZNG1E, CACNG7, GDPD3, SLC24A2, CLDN12, S1PR3, PAGR1, PPEF1, RPL37, ZFYVE16, PGK1, GPATCH8, COMMD3, NANS, JOSD2, FLT3LG, P2RY10, NUCB1, DMGDH, ZNF275, AP3B1, PLXDC1, ANKRD31, FYCO1, GALNT1, C6, AQP7, FUT2, CNKSR2, TMEM238, KMT2C, MRPL10, ZMAT1, TOPAZ1, KIF2A, SMC1A, GSPT2, OGT, HACD1, P3H4, GOSR2, PRR14, STAC, KIF22, GNGT2, CLDN6, USP11, TGM4, SLC12A2, LMAN1, CCR1, MEOX2, IL11, DNAAF6, GYG2, HEPH, TFPI2, BRS3, AWAT2, FGF16, SLC4A7, NR4A3, OPN1LW, ZNF630, SPNS1, CFAP53, IPO11, LIMD1, RUNDC1, ALAS2, HS6ST2, PON1, TMIE, ULK4, CCNY, F9, TAOK2, CTNNB1, BAMBI, MLLT6, CX3CR1, RPS4X, KLHL40, ANKRA2, C18orf54, MUSK, GKAP1, SEMA6A, ANO10, COX18, LHFPL1, RECK, FRRS1L, HNRNPK, SLITRK2, GUK1, COL4A5, TFPT, PTGER4, SRRM2, CXorf38, BMPER, CDC14B, EDA2R, AK3, XKRX, ALG2, SLC20A2, HMGCR, SGCE, SLC35D2, IFT74, TMEM245, INIP, ELK1, BHMT2, ST8SIA6, MTREX, RXFP3, TIMP1, ANOS1, ZNF366, KLHL34, MYADM, NYNRIN, GATAD1, AP3S1, STX1B, HEXIM1, CCBE1, CD37, SLC45A2, ITM2A, IGF2BP1, PIP4K2A, SMIM9, ZNF646, LVRN, KPNB1, NDUFS4, SH3BP5, HAUS6, FANCC, SETD9, DHDH, UBE2Z, MCF2, SKA1, CD2BP2, TNNI3, GJC2, POLI, RGP1, TRIM14, NDUFA1, CCNO, TAL2, DYNC1I1, STEAP4, TMPPE, PLCXD1, ABCB1, NREP, HIBADH, PP2D1, SPIN1, ERBIN, RAB39B, PHB1, SSR4, CLDN34, KCNV2, ZMYND11, FZD8, ZIC3, KCNH6, SAT1, VSIG4, PCDH19, NOL6, PRF1, CLEC11A, NBR1, MAP1B, MIER3, FRMD3, GAB3, WDR41, TNMD, OTC, TMEM265, LOXHD1, PLCD1, TTC21A, PPP1R17, PAK3, MSN, CBLL2, MPDZ, SCRN2, SNX13, FECH, GZMA, GPR141, SVIL, SRPK3, KAT2B, SSC5D, EVX1, SLC25A5, ALG13, CFAP69, MOSPD1, SLC12A6, PIN4, CCNB1IP1, MED12, PIAS2, ACTR3C, TMEM167A, MSMP, SPMIP7, MRC1, CEMIP2, PLP2, ZBTB5, KLHL7, KIF5B, MYO3A, ZDHHC9, C1orf35, BAX, SNX2, DNAJB5, SOSTDC1, SLC16A2, HOXA11, DNAJC13, LMNB1, CFAP119, AKAP17A, G6PC1, RCL1, EN2, LMBR1, PDZD4, OPHN1, FKTN, CDO1, PRUNE2, HOXA3, SIGLEC15, CMC4, CNTLN, APH1A, PDZD11, NPHP3, SASH3, PRTFDC1, C9orf40, SCN5A, PEX1, HGSNAT, CDC6, PNPO, THOC6, ASMTL, ARL5C, MID1, XYLB, CCR10, PLEKHA8, EIF2S3, SCAF1, ADAM11, GHR, FOXR2, RND2, HOMER1, CCDC12, RAPGEFL1, IER3IP1, SCML1, CHM, CUL1, CMYA5, HTATSF1, GRB7, DOCK11, ZNF219, NKAP, TPPP2, STX4, TARS1, SRCIN1, OTP, UBE2R2, PRR29, PPIC, MYO5B, IL7R, GRWD1, NUP155, RASEF, CFAP97D1, ATP11C, CREB5, SPMIP6, RGN, PDK3, MPP1, CITED1, UGT2A2, SYT5, PJA2, MAMSTR, YY2, SLC6A8, STK31, YPEL3, SPAG6, TACO1, ST8SIA3, PTPRD, PDCD1LG2, FAM9A, NDP, HMGB3, MRPS27, EGFR, ITGA8, DLX6, CAVIN1, AIFM1, GPR119, IL1RAPL2, CCR8, RBM10, GRAMD2B, MAGEH1, PRSS8, EPC1, NIPBL, MCTP1, FBP2, ASNS, EFNB1, POU6F2, FAM3A, RCVRN, AKAP9, USP51, SP4, TEAD2, C7, GIP, SLC22A13, UBP1, RIT2, PDE1C, IL13RA1, PTPRH, AP2A1, PRXL2C, VGLL1, DYNLT3, VBP1, HOXB3, TMED7, NXPH3, EFHC2, TMC2, CCNB3, KCNH8, GPBP1, BFSP2, MRPL32, PRMT1, CREB3, HOXA1, GLDC, GAD2, PRR16, C7orf25, GABRA3, DCAF10, FOXO4, ESYT2, ADCYAP1R1, SELENOP, ETV1, SNX12, PHEX, SLC14A1, CASK, CHST14, COL6A6, ZNF385D, AGMO, FGF10, CDKL5, BORCS6, CAPN7, GABRE, IGFBP4, FRMPD3, COBL, GPM6B, XPA, NLGN3, ATP6AP1, ARRDC3, CABP5, PIM2, TMLHE, DHFR, MAGEE1, PCYT1B, ASB11, STT3B, UBL4A, ERAP1, DAPK1, BRD10, CDC37L1, ITGAX, POLR1F, RAB33A, FANCD2OS, HOXB7, MRPL50, GSDMB, B4GALT1, SATB1, AOC3, TPK1, CCK, SYT3, REG4, BOLA2, EOLA1, SAGE1, CHST7, JMJD4, NEK10, ITGAD, CCDC152, GATA1, IL1RAPL1, FXN, THNSL1, DDC, HUWE1, LRRC3C, SLC25A39, RUSC2, SLC17A7, H2AL3, YME1L1, LPAR1, GARIN5B, SMIM19, SCN10A, TMEM174, PIP5K1B, ENTPD3, SLC35A2, KIAA1958, FAM171A1, NCBP2L, PPP6R1, ZNF628, TSPAN7, DUSP9, SLC25A6, PORCN, KIF15, HSD17B14, ATXN7L3, TMEM38B, CYSLTR1, TBX21, NPR3, TBC1D8B, TWIST1, FTL, HCFC1, DNAJB6, ZNF830, SNRNP70, ARHGEF40, KIF18B, KDELR1, IDUA, TMEM215, MEX3C, MAGEB6, MOSPD2, PCSK1N, PPP1R9B, GUCY2F, NCAPG2, IL6ST, ZC4H2, ABI1, ZNF185, EAF1, PDE8B, DHX8, ACVR2B, KDM6A, ORAI3, ZCWPW2, LMBRD2, GDPD2, ZNRF2, CCR9, MBTPS2, FAM133B, RAI14, SULT1E1, OSBPL3, MRC2, KRIT1, ALDH16A1, ZRSR2, SCIN, SHC3, HOXB2, SRP19, AP1S2, FAM187A, BET1, BCL7C, GPC3, HTR2C, GK, ZDHHC3, XRCC2, MKX, VIM, SREK1IP1, METTL17, PCGF3, ANXA1, EMD, SP2, SUGCT, MTPAP, NTF4, IGF2BP3, HCRT, IL13RA2, UBA5, GPR50, YTHDC1, G6PC3, RALA, ARL4D, EMB, CCR4, CYCS, HOXA9, SOST, ASB4, CHSY3, TTLL6, CCDC126, GRIPAP1, C1QTNF3, GADD45G, RIOK2, KCND1, GPX8, RAD17, JMY, IRAK1, ADAMTS6, DCC, EOLA2, FAM47C, RPL18, PTCHD3, CETN2, C19orf81, INSIG1, HOXB4, NMT1, TLK2, MACC1, HINT2, WNK3, FTHL17, MLH1, AKAP4, CTPS2, NEUROD6, KANSL1, NSF, GRHPR, TGFBR2, PRDM6, RAB5A, CPLX4, MOB3B, BSPH1, DPY19L1, ARHGEF6, EFCAB13, AQP1, PHKG2, FZD2, STARD8, MARCHF3, UPP1, IL31RA, DNAJC7, ERAS, SYAP1, MAP3K14, FBN2, EDA, RUNDC3B, PSMB3, OCRL, RPS6KA3, TMEM47, NARS1, KIF4A, WNT3, RPL28, F2RL1, HABP4, TMPRSS11A, PRRG3, GJD3, PHF24, ALDH7A1, AMPH, PDCD6, SHOX, TSR2, CENPK, SMS, NHSL2, PNP, OXSR1, ITGAL, ESX1, GFAP, GPR101, MAGEB10, SHOC1, LRRC37A, RNF32, DCAKD, EFCAB3, TTYH1, PIP4P1, XRCC4, NDUFA3, ZNF668, HAP1, NOSIP, MELK, TRABD2A, SNX18, MASTL, PTER, ITGA9, AOPEP, C9orf72, MAST4, TTC39B, POFUT3, VOPP1, ENOX2, SHH, ACAD11, KHNYN, CHRNA6, TRANK1, SRI, POLR1A, EZH1, MPC1L, TMEM171, TMEM86B, FUZ, BRSK1, CLASP2, TRPM3, HOXA6, TASL, LAMP2, IFNB1, BRD9, FBXO47, GLCCI1, CTIF, RPL23, PRSS53, TMOD1, GPD1L, RASGRF2, TRIM27, VCAN, GPR158, RAB41, ARMC3, CMTM7, YTHDC2, MYL4, CCR5, HSD17B10, ABHD5, SMC5, RARB, CXorf65, GARIN3, KLHL26, FMR1, LENG1, SOX3, WIPF3, TMEM106B, ISL1, RPP38, NUDT2, HSPBP1, HEMGN, PSMD11, SCN11A, SEC61G, CHD8, POMGNT2, ONECUT2, PALS2, HINT1, KAT7, ARMC5, STAT3, AMELX, UPF3B, CHD1, RASA1, MIOS, TAC1, TKTL1, DNASE1L1, CTSL, NBEAL2, CPVL, TOMM7, ARX, PNMT, P2RY4, CRHR1, ANKRD34B, LASP1, ZNF398, ZNF157, GEMIN8, NLGN4X, POLD1, ARAF, MINDY4, TOP2B, EIF1AX, DMRT3, TNFAIP8, BCAT2, GPC4, MEOX1, SECISBP2, CDKN2B, MAGED1, LURAP1L, KMT5C, LONRF3, GNG11, BTF3, FBXL19, TXNL1, ITGB8, HTR5A, EBF4, HEXB, MACIR, RNF170, MIEN1, GNAQ, ACER2, GIN1, DCP2, NXT2, FBXO10, ME2, PAX5, PPP2R3B, PIGG, IDS, SNAPC3, FAM237B, POLR3G, XPNPEP2, ATP5F1A, RGS7BP, PLCXD3, CCR3, USO1, JCAD, ATP8B1, ABI3, DCLK3, C1GALT1C1, TLN1, FAAH2, UBAP1, LNPEP, CACNB1, SMAD7, RNASE4, MCTS1, PGGT1B, ZNF367, DLX3, SKOR2, ARF1, MAGEB17, SLC27A5, CDX4, CHMP3, TEP1, INHBA, LMTK3, ASIC2, MRPL35, THNSL2, CBX1, EPB41L4A, WDR13, GLOD5, PRKAG2, JAK2, KRCC1, TMPRSS11B, CNTFR, CENPH, ELMO1, TPGS2, PITPNA, DCAF7, TRIM71, NOP10, IQGAP2, BCL2L12, STARD4, DYM, ACP3, GNL3L, GRIN3A, CLCN4, LIMD2, SSBP2, EFNA5, GDNF, TAF7L, ZBTB7C, RBMX2, HSD3B7, SLX1A, GNE, COL28A1, LPL, SERF1A, KIAA1328, MOCS2, STAC2, UBE2S, HMGCS1, CCDC106, SEZ6L2, PAXIP1, ITGB1, RADX, RFPL4B, COASY, EXOG, TUSC1, ISCA1, AGR3, NEDD4L, GTPBP4, UPRT, TLR7, DHRSX, NUP62CL, RPL10, FERD3L, SKIDA1, APEX2, ETV4, PRPS1, ATXN2L, SHB, AKT1S1, XG, DIRAS2, HDHD2, ZNF608, ZFAND5, SNX30, ZBTB33, TENT2, MNX1, PTGR1, HOXA4, CERT1, RNF180, KLF4, NGFR, RPS9, CD40LG, ZPBP2, ELAVL2, DIPK2B, LIG1, ITGA1, HSD17B4, HEXIM2, THOC2, CCT7, GARIN5A, GADL1, CHIC1, IFNA1, NCBP1, RNF40, FOCAD, ZXDA, TMEM35A, TBX20, IDH3G, LRRC36, ZNF711, C5orf34, HOXA7, ATP6AP2, U2AF2, STEEP1, ELF4, VWA5A, HAPLN1, GPKOW, NAT14, TUT7, FH, ITGAE, CHMP5, ENTREP1, ZC3H12B, UBA1, IL3RA, AGTR2, CMTM8, HECW1, CDV3, TBX6, STARD3NL, SLC25A46, POF1B, ERBB2, C5orf63, TMEM150B, SUPT20HL1, GRB10, TEX10, ARSF, FANCF, SREK1, NYX, KAT8, CUL2, MPP3, PRODH2, TRIP13, PRADC1, CDK13, SPIB, FER, AHR, ATP2A1, PNPLA4, METTL6, BCLAF3, TICAM2, MARCHF10, TRDMT1, FOXI3, RASIP1, IGBP1, TOX4, LINGO2, TMSB4X, MSANTD3, SATL1, NAIP, MECP2, BNC2, KATNAL2, SLC25A51, RPIA, EMC4, CNTNAP1, CCDC127, KIF24, CALCOCO2, NMRK1, UTP14A, HCN1, WDR7, ZNF41, RPP25L, CACNB2, RUNDC3A, TNS4, PPIP5K2, APTX, SNRPD1, HTR1A, TSPYL2, MAMDC2, SHROOM4, SNRK, PLA2G4C, CNPY1, NUDT11, RAB9A, FAM199X, RBMS3, AFF2, SOCS7, SACK1E, HSDL2, C18orf21, MEIOC, CA9, SAMD9, CENPI, PPP1R3F, PPP1R9A, SGTB, ATG12, HACL1, THAP7, GDA, KREMEN2, THRB, DBF4, TENT5D, SULT1C4, ASPDH, RBM33, EPN1, STARD3, NOD1, CNGA2, RNF38, WDR86, TLE1, ACLY, CDK5R1, MYL11, HCCS, ANLN, TUBG1, PSMC3IP, CYP8B1, ELOVL7, COA1, TMEM267, CDK6, C19orf85, NPVF, PPFIA3, TSEN34, NFE2L1, DLX4, PHOSPHO1, APEX1, FSD1L, SMPX, SETD1A, CDC42SE2, PSAT1, PHKA2, PTCH1, EBP, PFKP, GNA14, TBCA, UBE2M, SEC11C, SLC25A43, RARA, SBK2, NSA2, LAS1L, ICA1, TMEM187, FIGNL1, CCL21, DACH2, GLA, NSUN6, EMC10, BTD, ARHGEF39, DPH3, RIBC1, ARL15, OSBPL10, COX6B2, NME8, MYO1D, ITGA2B, QPRT, LRRC72, AR, ZDHHC21, PYCARD, VSTM2A, DCX, SLC46A2, GRIA3, RP9, CDIPT, CCDC43, HERPUD2, CELF4, ASMT, ACBD5, TNFRSF12A, MAGED2, FOXD4L6, CCDC68, MTURN, STRADA, MAGT1, LRRC3B, DNAJC1, MAMLD1, SMYD1, SLC49A3, CDK16, MED18, FAM219A, TUFM, SLC27A6, PAM, PELO, TSTD2, ATF5, FBRS, MAP3K8, NEK11, SERINC5, TESK1, ANKRD28, LYSMD3, COL1A2, RFK, ZFR, LENG9, CLTA, UGCG, SLC28A3, C9orf85, INTS6L, NT5C3B, TCEANC, EIF1, TMEM108, CMC1, WNK4, ITPRID1, CCDC22, GALNT11, CENPC, FUNDC1, EEPD1, NONO, PLK2, FAM171A2, ARID3C, CFC1B, CTXN3, SBK3, UBE2E2, IFI35, CSF2RA, IKZF3, SLC1A1, MXRA5, CCR7, CFP, CDC27, PSTPIP2, PABIR3, VCP, NTRK2, MORC4, CNTNAP2, FOXE1, NGLY1, LRCH2, GCNA, CACNG6, PIK3R1, CCDC13, NUDT10, CLN3, TMPRSS11E, DNAAF3, KCNA7, REEP1, PLPP1, GYS1, NTN5, PDHA1, TRA2A, VEGFD, CCR2, THAP1, PSMD10, CCDC125, SMIM15, CRHR2, UBA6, POC5, CACNG8, TLR5, COX6A2, RANBP3L, DNAJC25, EIF1B, ATG4A, EXOC3, BAG1, SMARCA2, SUSD1, EFTUD2, NAGLU, SLC7A3, FKBP10, EPDR1, GLIS3, RMI1, CRTAP, TMEM252, SNAP47, RPRD1A, MAPK4, ACE2, CTF1, BCKDK, HPRT1, SH2D1A, ARSH, BCORL1, TRMT2B, HOXA13, MTX3, SLC25A38, RS1, MAOA, RICTOR, MMGT1, USP9X, SNF8, NT5C3A, MED24, SYT4, PTOV1, CNOT3, ARSL, FBXL17, RDM1, CCDC120, HOXB6, MEFV, C1GALT1, NUDT12, ZNF674, HSFX1, DBF4B, RPL19, SUPT16H, RRAGB, TMEM175, SYTL4, TAX1BP1, RAB3C, SYN1, ZDHHC15, DNAJA1, GALNTL5, FREM1, ATP7A, BRIX1, XIRP1, PQBP1, TRAPPC2, FAM81B, RAI2, SLF1, TRIM28, CCDC112, PDK2, PLCD3, SDHAF3, SULT1B1, HAUS7, TLR8, DUSP21, ANKRD17, BZW2, NDUFB11, SV2C, RAB9B, CAPN6, PRR15L, SH3BGRL, GPR34, CNOT10, SPRY3, COPZ2, OXSM, SPIN3, CYLC1, DCAF8L2, S100G, ARL5B, TRAK1, THSD7A, TSPAN6, REEP5, CUBN, APOOL, SLC6A16, RPL39, PLIN2, GRP, JADE3, CBX3, TTC5, EPHA5, FKBP14, CEP120, VPS25, SRFBP1, NR1D1, AARSD1, ASB16, EOMES, INO80E, ZG16, PARP8, ACO1, RBP4, APLN, TGFBR1, GALT, TRAPPC13, HROB, RPGR, PFKFB1, PARP2, SHANK1, PTBP3, LIX1, MALT1, CCNH, ZNF474, FGF13, MYBPC2, TLE4, RFX3, NUTM1, TMEM158, PNMA5, HSPB3, TMEM196, TFE3, MAP3K1, ZBED1, LSM5, F2R, ANG, FBXO41, SLC39A12, TENM1, PNMA3, PUDP, TMUB2, CD180, STAT5B, RNF128, B4GALNT2, MYORG, THBS4, SHROOM2, SLC35B1, LANCL3, KBTBD2, FYRD1, CFAP47, ARHGAP36, TAF1C, BTK, SEC61B, NKIRAS1, CNP, ST8SIA5, CASD1, SKAP2, SP6, RPL14, HOXB1, PRPS2, CER1, ERP44, RBM48, ABCA1, TULP2, PPP4C, JUP, NRG1, ATRX, ACAA2, PLXDC2, PDCD6IP, PIGO, SACM1L, DKC1, TRIM36, PAIP1, FUS, DYNC2I1, UBQLN2, PRRG2, ACP4, GPR143, MYD88, ADAMTS19, SVEP1, HOXA2, RPL13A, NUB1, RAB18, GGCT, ACOT12, UGT2A3, CRPPA, PRRC1, NFIL3, AOC2, ZNF81, RGMB, CACNA1F, IBA57, BDP1, IKZF1, PHF6, ADGRV1, UBE3C, BICDL2, TXLNG, ATG10, ELOB, LYRM7, PHKA1, KLF8, DCTN3, ZEB1, ASB12, DGKQ, MINDY3, OR13H1, DYNC1LI1, GLRA2, TBC1D25, IL2RG, CDK5RAP3, GOLPH3, ARSB, ALDH1A1, SUV39H1, OFD1, RNF112, DNAI1, SGO1, ALS2CL, RORB, SCML2, LARP4B, CCL19, RAD1, MAN2A1, MBD2, NOX1, OSGEP, OXNAD1, TMEM255A, MEF2C, CYBB, EPS8L1, NKTR, TECRL, ORMDL3, ZSCAN18, RBM3, GLB1, ANKRD55, ACBD4, SLC38A9, WNT9B, G3BP2, HOOK3, KLF9, RBMX, MLANA, GAS1, RFTN1, VAMP7, FUT1, RLN3, DAZL, MALRD1, PTGES3L, SAMD14, RPL15, ENC1, AWAT1, PLEKHA4, SLCO4C1, SLC26A1, GBA2, KDM4C, MLX, ZNF385C, CDC20B, CMTM6, PRICKLE3, AKAP14, HACD4, MED25, F8, RTL3, WAC, SLC9A6, DMD, DCTPP1, SLC38A5, IRF3, ATP2B3, FHOD3, BEND2, SOWAHD, YAE1, RPL17, ZFX, TRPC5, MAGEB16, DLG3, SMARCE1, CEP78, KLHL18, AGR2, OSBPL7, ERCC6L2, SLITRK4, AMOT, MLLT10, DMXL1, SH3KBP1, TRO, MAP3K15, MAP7D2, IQSEC2, SUB1, EIF2AK3, SHLD3, ITGAM, IL11RA, INO80C, F2RL2, SYTL5, MARVELD2, FAM151B, BTC, CD5L, TNNT1, SMU1, SNCAIP, RAB27B, MFAP4, PRDX4, MCCC2, SDHA, KAT2A, ELL2, ZXDB, SSNA1, MBLAC2, RFESD, HUS1, PIH1D1, CAPSL, CKS2, ARHGEF28, GPR174, GRPR, KLHL15, SPMIP10, DBP, GRN, PRPF31, GARS1, KLHL11, CPLX1, CD72, TTC33, SEPTIN7, TRMT10B, FATE1, NMT2, SPIN2B, PIK3R4, CASC3, APBA1, SP8, ADGRG4, AZI2, ATP6V0A1, BRCA1, SPACA5, NRP1, PGAP4, RNF103, WDR48, SEM1, FAM120C, NKRF, MAGEA1, DOCK8, ELP1, SLC25A14, WWC3, MALSU1, DIP2C, GLI3, PTH1R, DUSP14, CCDC171, TMC4, BGN, PHF14, ACSL4, MTAP, ASTE1, NXPH1, RPS23, KLF6, HNRNPA2B1, CPXM1, SPTLC1, SSX5, ZNF182, PCDH11X, IL6, CDKL2, WDR36, ANKMY2, TRIM72, WDR37, NPSR1, ENHO, CPT1C, MED1, NIM1K, NAP1L3, HMGN5, GLRX5, TBX22, RFPL4A, TNPO1, ZPBP, CD79B, KIAA1217, SEPTIN1, CYTH2, MBOAT7, KCNC3, LRRC19, MAP7D3, XIAP, PLXNB3, BCAP31, MAPK7, PLPPR1, CXorf49, STS, UBE2A, GH1, ARSD, TTC23L, PITRM1, ECPAS, KCTD13, BBS9, FRMPD4, POLR1E, MCC, SPMIP4, KIF9, TRIL, FBXL20, C9, ACBD7, PPWD1, SDR39U1, SPEF2, ITGA3, INVS, DNAH11, NLN, KLF17, PUM3, GDI1, LZTFL1, GOLM1, ZCCHC7, SCART1, CRLF2, MSH3, EPG5, TNS3, PIP4K2B, CEP72, TIMM8A, MOCOS, DGAT2L6, KDM5C, AFM, DIAPH2, SRPX, XK, SCN4A, PHF8, MTMR12, CROT, RIMOC1, CLXN, ARL13A, FMNL1, CD99, UHRF2, FGF21, MAP3K3, CSF3, CRHBP, UBAP2, CAAP1, GAK, MYRIP, RCN3, SLC5A2, GOLGA4, ARHGEF9, ODAD1, MPP7, AK6, ENKUR, HDAC6, WDR45, SCAMP1, NPR2, ITIH6, THRA, SMAD2, C10orf67, VAT1, CLDN9, LIFR, AGTPBP1, FNTA, PIK3C3, RAMP3, SLC9A7, ABCB7, PRKAA1, PIGA, IFNE, CLTRN, STEAP2, BCOR, WAS, FLNA, SRPX2, NXNL2, DUSP3, KCMF1, CSTF2, DTWD2, RAP2C, OSMR, BMX, CDK7, ERMP1, ALPK2, WDR44

Column: supp_gr.268516.120_Supplemental_Table_S4.xlsx-Sheet1-Supplemental_Table_S4_Published_ancestral_caenophidian_Z-W_pairs
Caption: Supplemental Material
Genes (80): SP2, DLX3, KLF6, NSF, ARF1, BRCA1, PSMD11, MAPT, NR1D1, GORASP1, PIP4K2B, RBM33, ITGA3, CDK12, UBE2Z, FAM171A2, UBE2M, KPNB1, DDX42, SCAF1, AP2A1, WDR48, FBXL20, CTNNB1, RRAS, LASP1, BMI1, YTHDC1, LSM12, DCAF7, KIF5B, ZNF652, CNTNAP1, HEXIM1, ZMYND11, RARA, MSL1, NPEPPS, SP4, NFE2L1, SNRNP70, RAB5A, RUNDC3A, EZH1, DLX4, KANSL1, UBTF, EPC1, COMMD3, DNAJB6, IGF2BP1, STAT5B, PRR12, CDK13, UGT2A3, FUZ, ZBTB47, COL1A1, CBX1, PSME3, SOCS7, KAT7, PTF1A, SLC25A39, SPOP, SEPTIN7, JUP, NMT1, CDC27, TOP2A, HDAC5, STT3B, TRA2A, PSMD3, PSMA2, TLK2, CUL2, EZH2, WAC, LARP4B

Column: supp_gr.268516.120_Supplemental_Table_S23.xlsx-Sheet1-Unnamed_1
Caption: Supplemental Material
Genes (608): FOXO4, GLA, SMS, SH3BGRL, SLC16A2, XPNPEP2, EDA2R, EBP, HCFC1, TMEM31, PPP2R3B, HTR2C, DMD, AMMECR1, MED14, HDX, SLITRK2, KLF8, SUPT20HL2, SLC6A14, TMEM187, TFE3, SHOX, OGT, ALAS2, ZC4H2, OTUD5, MAGEB18, BCAP31, TRAPPC2, PSMD10, TAF9B, RAP2C, PHEX, EMD, NDP, RNF128, HDAC6, ITGB1BP2, CNKSR2, UXT, NCBP2L, RNF113A, WWC3, GYG2, SLC38A5, ARHGEF9, PTCHD1, MBNL3, OPHN1, SOWAHD, GSPT2, RS1, FOXR2, PWWP4, USP27X, ATP6AP1, RAI2, NDUFB11, EFNB1, PABPC1L2A, TRMT2B, MAP7D3, PFKFB1, CDKL5, GJB1, PNCK, CHMP1B, ARSF, TMSB4X, SSX5, POF1B, RGN, CACNA1F, CENPI, ZRSR2, USP51, ATP6AP2, FRMPD3, GEMIN8, WDR44, HPRT1, ELK1, AIFM1, ASMT, GABRA3, FAM50A, PGK1, PDHA1, EZHIP, MAGT1, MAGED1, GNL3L, F9, SLC35A2, KCND1, JADE3, XKRX, DCAF8L1, STARD8, ASB9, KLHL13, RPL39, SSX4, SNX12, GK, UPRT, NONO, G6PD, ZNF41, ARHGAP6, ESX1, TBC1D8B, FAM9A, PASD1, DGAT2L6, PCSK1N, ARSL, KLHL4, LPAR4, OTC, CITED1, SH3KBP1, GPR119, ENOX2, SSX7, SLC25A5, ZNF630, H2AB1, MAGED2, ZNF81, STEEP1, SMPX, MID1IP1, HSFX1, MID1, EOLA2, ZFX, YY2, DDX3X, MPC1L, PHKA2, XG, OFD1, FUNDC2, SPIN2B, SSX4B, SMARCA1, VMA21, PHKA1, NDUFA1, VAMP7, DUSP9, ARHGEF6, CDK16, STK26, KCTD12, MAMLD1, ATRX, PORCN, RAB39B, SSR4, SLC6A8, ARX, CNGA2, TREX2, PQBP1, APEX2, XIAP, TSPAN6, SSX3, MSL3, CFAP47, MTMR8, GCNA, SLITRK4, BGN, P2RY10, BRS3, NHS, RPL10, DNAAF6, INTS6L, FAM199X, PHF6, PRICKLE3, MAGIX, EGFL6, GTPBP6, HEPH, IL13RA1, IQSEC2, LANCL3, FANCB, LAMP2, GPR101, SSX2B, GPC4, SHROOM4, PABIR3, PLXNB3, POU3F4, CXorf38, APOO, L1CAM, NXT2, CSTF2, GAB3, SLC10A3, GLRA2, BMX, UTP14A, PIM2, ABCD1, SOX3, TMEM35A, CD99, MAGEA1, COX7B, CASK, TBX22, ARSH, SLC9A7, PIR, DGKK, SATL1, DNASE1L1, CCNB3, PLXNA3, PRRG1, TBC1D25, USP9X, UBQLN2, RBM10, MTMR1, ITIH6, FGD1, MAGEB5, CDX4, NHSL2, FRMD7, PRRG3, NOX1, CXorf49, NLGN4X, CHIC1, CLTRN, SH2D1A, ASB11, RPL36A, NKRF, NUDT11, TENM1, PRPS1, CXorf58, PCDH11X, LONRF3, AKAP17A, TEX28, TXLNG, SASH3, SYTL4, WDR45, IRS4, HSD17B10, FMR1, FAM47C, HS6ST2, SMC1A, CLDN34, RAB33A, TMEM164, RHOG, CLIC2, MTM1, TASL, KIF4B, SUV39H1, FAM3A, OPN1LW, AR, ZNF275, ZNF182, MOSPD1, TMEM185A, PCYT1B, MORC4, TIMM8A, AVPR2, MMGT1, RLIM, ERAS, ATP7A, FHL1, TAGAP, ZNF674, STAG2, PRPS2, LAS1L, COL4A5, MAGEE1, NUP62CL, UBA1, MOSPD2, ITM2A, PNMA3, SRPK3, DKC1, CCDC160, SAGE1, DACH2, GPR82, HSFX2, VBP1, EOLA1, SPIN2A, GABRE, TLR7, OCRL, ACOT9, POLA1, FAM120C, SAT1, RAB9A, CYSLTR1, HAUS7, CHRDL1, SSX1, F8, CD99L2, IKBKG, SLC9A6, UBL4A, PRAF2, NSDHL, TKTL1, PIGA, VSIG4, ARL13A, SLC25A53, MPP1, BRWD3, PUDP, S100G, MAOA, SLC25A6, ATP1B4, MAOB, RPS6KA3, CYLC1, ARR3, FRMPD4, SUPT20HL1, TIMM17B, ARSD, CD40LG, REPS2, NLGN3, GPR173, CRLF2, CLCN5, IDS, BEND2, RPS6KA6, FLNA, STS, DUSP21, IGBP1, DLG3, APLN, PDZD11, PLP1, ZMYM3, MID2, HTATSF1, IL13RA2, IDH3G, DIPK2B, CETN2, SRPX, FGF16, FMR1NB, EDA, TMEM47, ZDHHC15, LRCH2, TMEM255A, PIN4, CFP, GRIPAP1, TAF1, DOCK11, VEGFD, MSN, TIMP1, KLHL15, GPR50, GPR174, MAP3K15, FTSJ1, SYN1, AKAP4, MECP2, MAGEH1, RADX, RBM41, DIAPH2, GRPR, H2AP, FAM156B, SYTL5, RPGR, RPS4X, HUWE1, SLC51A, PDZD4, TBL1X, PDK3, SMIM9, SHROOM2, MCF2, DCX, CAPN6, AMER1, CHM, SPIN3, ASMTL, TENT5D, MAGEB10, MAGEB17, ZNF711, ABCB7, TMLHE, SYAP1, ZBED1, SLC25A43, LHFPL1, KLHL34, PAK3, CCDC22, GLOD5, SRPX2, P2RY4, ATP11C, IRAK1, PLS3, CYBB, CCDC120, MAGEB1, AWAT1, BRCC3, ELF4, RIBC1, UBE2A, TRPC5, ANOS1, GPKOW, WNK3, FTHL17, BTK, NRK, RBMX, SSX2, PPP1R3F, EIF2S3, RBBP7, CA5B, GUCY2F, RBM3, IL1RAPL1, NAA10, YIPF6, ATP2B3, TYW2, VGLL1, NAP1L3, CLCN4, GRIA3, P2RY8, BCORL1, APOOL, RP2, SLC7A3, PRKX, DYNLT3, TLR8, ATG4A, C1GALT1C1, HCCS, WAS, MAGEB6, SYP, AGTR2, ACE2, KDM5C, GPR143, RAB9B, CTPS2, AFF2, AP1S2, NEXMIF, IL2RG, SPRY3, ARHGAP4, RIPPLY1, FUNDC1, ZNF157, MXRA5, MED12, MTCP1, BMP15, HMGB3, ADGRG2, CXCR3, CHST7, GDI1, BCOR, TEX11, THOC2, HMGN5, ZDHHC9, RBMX2, PNPLA4, GPM6B, ARAF, NYX, CSF2RA, GATA1, ALG13, NKAP, TSC22D3, F8A1, DRP2, AWAT2, SPACA5, CUL4B, WDR13, SCML2, ADGRG4, PLP2, MCTS1, IL1RAPL2, PGRMC1, TRO, PRDX4, PNMA5, TSR2, CBLL2, GPC3, RAB41, HDAC8, DHRSX, VSIG1, NALF2, GDPD2, FOXP3, ASB12, PLCXD1, FAAH2, ZC3H12B, KCNE5, PCDH19, KDM6A, MAGEB16, TNMD, TSPYL2, CXorf65, RRAGB, EFHC2, BCLAF3, NUDT10, PPEF1, ZNF185, ZXDB, IL3RA, ZXDA, MBTPS2, ZBTB33, XK, USP11, SLC25A14, RENBP, EIF1AX, TSPAN7, ACSL4, CLDN2, GABRQ, AMOT, ZIC3, MAP7D2, ERCC6L, PABIR2, OR13H1, SEPTIN6, AKAP14, UPF3B, GPR34, TCEANC, FGF13, H2AB2, PHF8, TAB3, AMELX, FATE1, NR0B1, ARHGAP36, SCML1, TAF7L
